Paper: PMC11719350
Gene lists read by software from the paper's tables and supplementary files (Rummagene). Names were converted to human gene symbols, whatever the organism studied; row order is not kept.

Column: cr3c00520.nxml-Table_2-human_gene
Genes (6): ALOX12, ALOX12B, ALOXE3, ALOX5, ALOX15B, ALOX15
